Paper: PMC1079951
Source: Rummagene, which extracts columns of genes from supplementary tables. Genes are given as human symbols even where the study used another organism, and not in the table's order.

Column: 1742-4682-2-12.nxml--Gene_Card
Caption: the phosphotyrosine. We used Scansite to look for phosphotyrosine interaction motifs and found three SH**2**  Interacting enzymes predicted by ScansiteEGFRINSRPIK3R1SHC1FGRPDGFRBITKLCKABL1SRC
Genes (10): ABL1, EGFR, FGR, INSR, ITK, LCK, PDGFRB, PIK3R1, SHC1, SRC
